Paper: PMC9482780
Gene lists read by software from the paper's tables and supplementary files (Rummagene). Names were converted to human gene symbols, whatever the organism studied; row order is not kept.

Column: NIHMS1833977-supplement-Supplementary_Tables_1-3.xlsx-Supplemental_Table_1-Supplemental_Table_1_Genes_and_pathways_mutated_in_rare_craniofacial_disorders_with_Mendelian_inheritance
Caption: defects, which mapped to 343 distinct protein-coding genes (Figure 1; for further details, see **Supplemental Table 1**)
Genes (343): IL11RA, MORC2, HRAS, CDC45, SHOC2, WDR37, EP300, PEX16, RSPRY1, PAM16, CCBE1, SF3B4, PTCH2, CKAP2L, SMC3, RAX, CENPT, ZPR1, HS2ST1, RIPK4, SOX2, PEX6, PTPRF, PHF8, HSD17B4, SLC10A7, COLEC10, EIF4A3, RIT1, NKX2-6, NDN, HSPA9, HDAC8, MSX2, RBMX, NKX2-5, FOXC1, PAX6, LZTR1, CDH11, MAB21L1, LTBP3, PTPN11, FGFR1, ZEB2, VPS13B, NFIA, IFT43, DPYSL5, CCDC32, CHUK, KAT6B, CDC6, PIGL, PIK3CA, PRUNE1, EFTUD2, GLI3, MGP, PRRX1, ARX, SHH, CDKN1C, VSX2, EDNRA, IARS2, PEX3, TRPS1, PEX1, CENPF, TNNI2, CWC27, SPECC1L, MYMK, BMP1, CEP57, RPS7, ZNF462, VSX1, SPEN, GSC, SMARCA4, PQBP1, SLC35D1, TBX2, ALX1, TGFBR2, FLNB, RPS17, TGIF1, SNIP1, RUNX2, PKDCC, KDM6A, DLX5, CHST3, CDK13, SLC25A24, GLI2, IPO8, WNT5A, MED12, PEX19, EBP, OTX2, KLHL7, GPC4, ATRX, MAPK1, MMP14, GJA1, EPB41L1, SMC1A, SOX9, HYAL1, ITCH, STAG2, MEF2C, BRAF, PYCR1, ADAMTS2, B3GALT6, GUSB, LRP4, SC5D, CTNNB1, SMG9, THOC6, COG4, KCNH1, TRIM37, CDH1, FZD2, MASP1, FRAS1, EFNB1, ZSWIM6, SUMO1, PEX2, PLOD3, BPTF, FANCA, SMARCC2, DNMT3B, MTOR, KIAA0753, PAX3, TRIO, ZMYM2, ARHGAP31, CDCA7, FTO, MEIS2, RPL11, NEK1, GH1, EZH2, PLCB4, TOGARAM1, PBX1, RAI1, RSPO2, LONP1, POLR1B, RPL15, ANKH, RPS19, PEX26, CSF1R, ZMYND11, GDF5, ACTB, WBP11, SEC31A, NSD1, CPLANE1, PTH1R, PCLO, RELN, NIPBL, TASP1, TPM3, ERBB3, MAB21L2, NAA15, ALX4, GATA6, INTS1, MAP2K1, SH3PXD2B, STRA6, NHS, TCOF1, BMPER, COL1A1, PHF21A, ACAN, BICRA, RPS24, RPL5, CYP26B1, WASHC5, SIX3, NOTCH3, ADAMTS10, TP63, ASXL1, TBX22, SCUBE3, B3GAT3, IRF6, LRPPRC, MAP2K2, WDPCP, MEOX1, KDM1A, CEP120, ARID1B, SRCAP, AKT1, HHAT, DPH1, INPPL1, MSX1, SMO, PTDSS1, KCNMA1, ANKRD11, RPS10, SATB2, ECE1, BCOR, SOS2, ZMIZ1, ATP6V0A2, SEC24D, TMCO1, MID1, SUFU, TBCE, TBX15, MAPRE2, KMT2D, TGFB3, KRAS, EDN1, TCF12, ANTXR1, ROR2, ZBTB20, GALNT2, PEX5, DHCR7, DYNC1I2, MBD5, PCGF2, DDX11, POLR3A, HCCS, PSMD12, PEX13, IRX5, SKI, NAA10, PACS1, MN1, FGFR3, COLEC11, KCNJ2, ASPH, SMCHD1, MAF, TXNL4A, BMP4, TMEM94, IFT172, FGFR2, COL2A1, RPL35A, ESCO2, FAM20C, WNT3, VPS35L, UBR1, HSPG2, RPS26, TBX1, GNPTAB, GNAS, POLR1C, RAF1, LMNA, ALX3, FLNA, ALDH18A1, JAG1, KAT5, SOST, TWIST1, UBE3B, MED13L, PSAT1, ORC1, TFAP2B, RTTN, CHST14, POLR1A, NOTCH2, PEX10, GMNN, TWIST2, SMARCE1, FGD1, RIC1, SEC23A, FOXL2, WNT10B, CHD7, PEX14, FBXL4, MITF, RHOA, ERF, CDH2, TFAP2A, SNRPN, TAPT1, TGFBR1, EED, ZMPSTE24, MMP2, PTCH1, EVC2, PARN, DCHS1, FREM1, COL11A1, SEMA3E, BCL11B, FBN1, ARCN1, DLX3, OTUD5

Column: NIHMS1833977-supplement-Supplementary_Tables_1-3.xlsx-Supplemental_Table_2-Unnamed_4
Caption: defects, which mapped to 343 distinct protein-coding genes (Figure 1; for further details, see **Supplemental Table 1**)
Genes (421): SIX1, RAP1A, RGPD3, DCHS2, KCNJ2, GATA2, RPGRIP1L, KCTD15, MSH4, TCF7L2, C1orf87, ARID1B, CUX1, MATN1, KMT2B, DNMT3B, GATA4, TGFBR2, BCAS3, LRIG3, SCARA5, SUPV3L1, FGF10, PKIA, SRGAP3, KRT33B, ADAMTS1, PXDNL, PRDM1, ZFHX3, MKX, CEP112, RCAN2, FBLIM1, HDAC9, ASIC2, GLI3, EEFSEC, DPH1, DYSF, PABPC1, CGA, ZSCAN20, SLC28A3, KIF26B, COLEC10, MACF1, TYW1, SIX3, PAX9, FAR2, HDAC8, ARHGAP15, ASPM, PTHLH, AXIN2, LRRTM4, HAS2, FBN1, MKKS, TRPC6, STX18, FGFR2, MEIS2, LHX6, KCNQ1, SCHIP1, TBX4, PJA1, PTCH1, PDE8A, SLC44A5, DCHS1, HOXA2, FGFRL1, NAV3, EDAR, PKDCC, TP63, ARL13B, SOX21, CSNK2A1, STAG2, GRID2, CRB1, FOXF1, BEND2, TASP1, IRX3, KCNJ16, SLCO2A1, TLN2, THSD4, DDHD1, PITX2, IL16, ANKFN1, TBX3, MTX2, HECTD4, ADAM15, EYA1, KAT6B, SLC27A6, TRIQK, FEZF1, SIX4, RFPL4B, WWTR1, ABCC4, EN1, PAX7, ALX1, CYP26B1, PAX1, RNF150, COL28A1, THRB, SFRP2, ZFP41, RYK, NDNF, PLPP3, ETS1, SPRY2, LMX1B, UBASH3B, DLX5, PRAG1, ALB, MYMK, LSP1, CA8, CNBD1, PKHD1, RPE65, TLE3, HAO1, SLC6A15, ALX3, EFEMP1, HSPB1, CALCRL, MAGEF1, ARHGEF19, SETBP1, BMPER, WNT16, IRX4, ZNF618, MTFR2, CSMD1, BBS9, ROBO1, PRSS23, SNTB1, GLRA1, DAP, NOG, HPGD, SOX9, PPP1R3B, IRS2, TSHZ1, SIX2, RAD51B, IGSF11, MCC, GREM1, L3MBTL4, MAFB, VGLL3, FZD4, ARID5B, MYLK4, COL18A1, PALLD, ID2, MRPS22, HOXD9, CMTM2, ADAMTSL3, DLC1, PDE7B, PIK3R1, CLYBL, RC3H2, NFIB, HAND2, EYA4, DCAF4L2, ANKEF1, ZNF217, TFPI, PRRX1, DPYSL2, ELP1, FAM47B, POP1, MSRB3, WIF1, CDIN1, TMTC2, SALL1, FOXA2, RYR2, NRG3, USP17L8, SEC13, ZIC3, PXDN, ADGRA3, FARSB, CFAP221, SOX6, HPSE2, FOXP1, NIPAL2, ROR2, TMEM244, FGF18, CDH11, RSPO3, ASTN2, BCL11B, HCN1, DHX35, KIF6, RSRC1, IL1RAPL1, CCDC91, MBTPS1, CASZ1, WDR27, MLLT3, TWIST1, IGFBP3, PEPD, FEZ1, MTURN, SEMA3A, SPRED2, TFAP2B, TNFSF12-TNFSF13, BCL11A, WNT9B, GDF10, CALD1, CDKN1C, EPHA7, THADA, NHSL1, PCCA, ADGRL3, CD96, ZNF585A, LHX8, SMIM23, RAB12, ARMC8, CMSS1, INSIG2, CTSS, NLGN4X, ITGA11, LCORL, XRCC4, GMDS, VPS13B, ETAA1, FOXL2, PAX3, BMP7, LRMDA, TBX15, SNX6, ARHGAP24, DVL3, MCTP1, FAT4, COL17A1, PRDM5, SATB2, ZEB2, DLEC1, FBLN1, RNF144B, FBN2, EYA2, SHISA3, GLIS1, MSX2, CXCL14, PNO1, DIS3L2, NRSN1, ADAM12, ZFHX4, LTBP1, MSRA, NT5C1B, NFIA, NREP, MTA3, DACT1, FAM133A, AJUBA, CAPZB, LNPK, CYP24A1, SHBG, PTTG1IP, TP53RK, KBTBD8, FOXE1, TWIST2, WARS2, TCF4, PLS3, C13orf42, EDA, FHIP1B, RIN2, TGIF1, FSTL4, ARHGEF4, LMX1A, HMGA2, SNAI2, EMC2, FOXC2, CACNA2D3, FBLN7, FABP6, HOXD1, COL23A1, DENND1B, BMP2, BMP5, ACVR2A, FGF9, MYOZ2, WLS, ARHGEF11, PCDH15, ITGA8, ZNF536, FREM1, GLIS3, EMX2, TFRC, LHFPL3, ALX4, EDARADD, EFNB2, SORCS2, SERTM1, TRIM42, BNC2, TBX18, COL8A1, AHI1, FZD10, DAAM2, HGF, MARK1, MOGAT1, COL11A2, RUNX2, SHOX2, SUPT3H, SPAG17, BARX1, GABRB3, RAB11FIP2, OSR1, CREB5, DLX6, MEIS1, RSPO2, NCAPH, PRKN, LYPLAL1, AVP, PLEKHA7, ZHX2, A2ML1, PCDH7, EPHA3, TRPS1, FGF8, BMP4, RUNX1, TCTN3, LRP1B, DMRT2, FANCC, INO80, EPHB3, COBL, KCNS3, TPM1, USP40, F13A1, TMEM163, NOC3L, YWHAE, FTO, ADGRL2, SP140, ZIC5, LEF1, CPZ, PRDM16, TRHR, MSX1, INTU, TOX, SFRP1, NRG1, SPANXN1

Column: NIHMS1833977-supplement-Supplementary_Tables_1-3.xlsx-Supplemental_Table_3-Unnamed_4
Caption: defects, which mapped to 343 distinct protein-coding genes (Figure 1; for further details, see **Supplemental Table 1**)
Genes (57): CREBBP, NOG, DHX35, PAX7, IRF6, FEZ1, PTCH1, VAX1, RPS26, TPM1, GADD45G, SPRY2, FOXP1, TP63, TBX15, YWHAE, F13A1, PIK3R1, WLS, FGFR1, DLK1, GRM5, MAFB, TFAP2B, ROR2, MYC, EPHA3, WNT9B, MMP16, GRID2, SPRY1, MSX1, TANC2, C1orf87, ARID3B, RAD54B, FGF10, TAF1B, FOXE1, TP53RK, ARHGAP29, PKDCC, CYRIA, MKNK2, KRT18, PAX3, SIX2, GREM1, ALX1, NTN1, ABCA4, SOX9, FAABTP, THADA, P3H2, DLG1, GLI3
